Gene lists read by software from the paper's tables and supplementary files (Rummagene). Names were converted to human gene symbols, whatever the organism studied; row order is not kept.

Genes (62): STMN3, NEK8, PABPC1, IER5L, PAPSS1, JOSD1, SIPA1L2, ERBB2, HSP90AA1, PROZ, RAPGEFL1, CASC3, GSDMA, NR1D1, TOB2, JUND, MED1, MMD, TMEM132E, OAZ1, HNRNPU, H3-3A, RFFL, PGAP3, ZFP36L2, PPP1R1B, NDUFAF6, LBR, DNAJB1, PSMD3, UNK, CLTC, PTMA, SEC24B, MCL1, HSPD1, STARD3, ATF4, BAIAP2, ZNF652, DNAJA1, EIF1, IKZF3, YWHAZ, LIG3, ORMDL3, UBC, GLUL, MKNK2, ZNF706, SERINC5, GRB7, ACTB, AZIN1, HMGB1, GLDC, MSL1, CDK12, PTP4A2, TOB1, ING1, MIEN1
Column: media-1.xlsx-Table_S1-Gene_name

Genes (21): CASC3, ZNF652, NR1D1, AZIN1, GRB7, MSL1, PGAP3, SEC24B, PABPC1, PAPSS1, RFFL, TMEM132E, LIG3, ERBB2, PPP1R1B, CDK12, HMGB1, CLTC, GSDMA, MMD, ORMDL3
Column: media-1.xlsx-Table_S1-Multiple_hits

Paper: PMC10979862
